Paper: PMC10877569
Source: Rummagene, which extracts columns of genes from supplementary tables. Genes are given as human symbols even where the study used another organism, and not in the table's order.

Column: cb3c00431_si_001.pdf-0-S4
Genes (10): RPS24 RPS18 RPS20 RPS15 RPS19 RPS25 RPS17 RPS27 RPS5 RPS13
